Paper: PMC11732064
Source: Rummagene, which extracts columns of genes from supplementary tables. Genes are given as human symbols even where the study used another organism, and not in the table's order.

Column: main.nxml-Table_1-Subset_1; main.nxml-Table_2-Subset_1
Genes (5): RPS17, RPS16, RPS18, RPS13, RPS15
